Paper: PMC8445774
Gene lists read by software from the paper's tables and supplementary files (Rummagene). Names were converted to human gene symbols, whatever the organism studied; row order is not kept.

Column: mmc3.xlsx-hallmark-ABCA1
Caption: according to its expression of literature-supported cytokines and a set of inflammatory response-related genes (**Table S2**)  Table S2. Gene set collected for the evaluation of inflammatory score for each single cell, related to Figure 2
Genes (199): SGMS2, AXL, CXCL11, LTA, BEST1, NMI, BDKRB1, NPFFR2, FFAR2, MET, TIMP1, IL1R1, RTP4, TNFRSF9, C3AR1, LY6E, IL10, IL18R1, GCH1, TNFAIP6, NFKB1, ADRM1, LPAR1, MSR1, PTAFR, PCDH7, CCR7, STAB1, PROK2, EDN1, ICOSLG, ABI1, SLC7A2, IL2RB, MMP14, IL1B, ITGB3, FZD5, TACR3, NLRP3, IL4R, LAMP3, ITGB8, P2RX4, OLR1, ROS1, KCNA3, TLR2, CCL22, ATP2C1, NAMPT, TLR3, CSF3, IL15RA, MARCO, CD69, SCARF1, ATP2B1, CMKLR1, CX3CL1, CCL2, MYC, NDP, F3, ADGRE1, CCL7, TNFSF9, LYN, SLC31A1, GNAI3, RIPK2, CXCL9, CXCR6, SERPINE1, EBI3, HPN, CD14, HRH1, PTGIR, SLC31A2, IL18, CXCL8, PSEN1, TNFRSF1B, NFKBIA, IRAK2, IL7R, SEMA4D, LCP2, CXCL10, IL12B, RNF144B, TAPBP, CYBB, PLAUR, SCN1B, TNFSF10, ICAM4, CCL17, SLC11A2, IFNGR2, TLR1, IRF7, GNA15, CXCL6, CSF1, VIP, AHR, NOD2, CD70, CDKN1A, IFITM1, RHOG, KCNMB2, BST2, CALCRL, IL18RAP, IFNAR1, APLNR, SLC28A2, BTG2, CD55, FPR1, TACR1, CSF3R, KLF6, SLC7A1, HAS2, HIF1A, P2RY2, ACVR2A, ICAM1, RGS16, SLC1A2, P2RX7, HBEGF, CLEC5A, RELA, NMUR1, EMP3, CHST2, DCBLD2, ACVR1B, SELL, AQP9, LIF, SPHK1, ATP2A2, CD48, IL10RA, GPC3, PDE4B, ADORA2B, CCL24, GPR183, PTPRE, SELE, CCRL2, EREG, CCL20, EIF2AK2, CD40, GP1BA, GABBR1, PTGER2, PIK3R5, MEFV, MXD1, SLC4A4, OSMR, RAF1, CCL5, GPR132, KIF1B, RASGRP1, SRI, SELENOS, MEP1A, LDLR, C5AR1, ADM, TNFSF15, PTGER4, RGS1, CD82, KCNJ2, ITGA5, OPRK1, IL1A, INHBA, PVR, IL6, IRF1, OSM, TPBG, IL15, SLAMF1, PDPN, LCK

Column: mmc3.xlsx-cytokines_genes-COVID-19_consider_cytokine_storm_syndromes_and_immunosuppression_2020_3_THE_LANCET
Genes (8): CSF3, TNF, CXCL10, CCL3, CCL2, IL7, IL6, IL2

Column: mmc3.xlsx-cytokines_genes-Exuberant_elevation_of_IP-10_MCP-3_and_IL-1ra_during_SARS-CoV-2_2_infection_is_associated_with_disease_severity_and_fatal_outcome_2020_3_MedRxiv
Genes (14): CXCL10, HGF, IL18, CSF1, CSF3, IFNG, IL2RA, IL10, CXCL9, CCL7, CCL27, IL6, CCL3, IL1RN

Column: mmc3.xlsx-cytokines_genes-Immune_cell_profiling_of_COVID-19_patients_in_the_recovery_stage_by_single-cell_sequencing_2020_5_cell_discovery
Genes (11): IL1B, IL18, IFNG, LTA, LTB, IL4, IL2, IL6, CSF2, TNFSF13, CSF1

Column: mmc3.xlsx-cytokines_genes-Immunology_of_COVID-19_Current_State_of_the_Science_2020_5_Immunity
Genes (11): CCL2, IL18, CCL3, CXCL9, CCL7, IL6, CXCL8, CXCL11, CXCL10, TNF, IL1B

Column: mmc3.xlsx-cytokines_genes-Single-cell_landscape_of_bronchoalveolar_immune_cells_in_patients_with_COVID-19_2020_5_Nature_Medicine
Genes (17): CCL3, CXCL11, CXCL1, CCL8, CCL3L1, CCL4, IL6, CCL7, CXCL9, CXCL16, CXCL2, CCL2, CXCL8, CXCL10, IL1B, CXCL3, TNF

Column: mmc3.xlsx-cytokines_genes-A_consensus_Covid-19_immune_signature_combines_immuno-protection_with_discrete_sepsis-like_traits_associated_with_poor_prognosis_2020_6_medRxiv
Genes (6): CXCL8, IFNA1, CXCL10, IL10, IL6, IFNG

Column: mmc3.xlsx-cytokines_genes-Deep_immune_profiling_of_COVID-19_patients_reveals_distinct_immunotypes_with_therapeutic_implications_2020_7_Science
Genes (9): CXCL10, CCL11, IL1RN, CCL5, CXCL9, HGF, IFNA2, TNF, CCL2

Column: mmc3.xlsx-cytokines_genes-Single-cell_analysis_of_two_severe_COVID-19_patients_reveals_a_monocyte-associated_and_tocilizumab-responding_cytokine_storm_2020_8_Nature_Communications
Genes (13): CCL3, CXCL2, CCL20, CCL4, IL10, IL6, CXCL8, CCL4L2, CXCL9, CXCL3, TNF, IL1B, CCL3L1

Column: mmc3.xlsx-cytokines_genes-Systems_biological_assessment_of_immunity_to_mild_versus_severe_COVID-19_infection_in_humans_2020_8_Science
Genes (20): CCL4, OSM, CCL20, CCL3, CXCL10, TNF, TNFSF14, CCL19, IL18R1, CCL7, IFNA1, CSF1, HGF, IL6, FGF19, CXCL11, CCL8, CXCL5, TGFA, IFNB1

Column: mmc3.xlsx-KEGG-CCL_chemokines
Genes (27): CCL4L1, CCL3L1, CCL23, CCL28, CCL5, CCL11, CCL3, CCL13, CCL1, CCL8, CCL24, CCL14, CCL27, CCL2, CCL4, CCL25, CCL18, CCL4L2, CCL16, CCL21, CCL22, CCL7, CCL20, CCL15, CCL26, CCL19, CCL17

Column: mmc3.xlsx-KEGG-CXCL_chemokines
Genes (17): PPBP, CXCL12, CXCL11, CXCL16, PF4, CXCL2, CXCL5, CXCL9, PF4V1, CXCL1, CXCL14, CXCL13, CXCL3, CXCL6, CXCL10, CXCL8, CXCL17

Column: mmc3.xlsx-KEGG-γ_chain_type1_Interleukin
Genes (7): TSLP, IL4, IL15, IL7, IL2, IL21, IL9

Column: mmc3.xlsx-KEGG-IL4-like
Genes (5): IL13, IL4, IL5, CSF2, IL3

Column: mmc3.xlsx-KEGG-Prolactin_family
Genes (7): CSF3, GH2, PRL, GH1, LEP, TPO, EPO

Column: mmc3.xlsx-KEGG-IL6_IL12_like
Genes (9): IL6, OSM, IL23A, IL11, IL31, IL27, CLCF1, LIF, CNTF

Column: mmc3.xlsx-KEGG-IL10_family_typeII_Interleukin
Genes (9): IL24, IL10, IL22, IFNL2, IL26, IL20, IL19, IFNL3, IFNL1

Column: mmc3.xlsx-KEGG-IL1_like
Genes (9): IL36B, IL36RN, IL38, IL33, IL37, IL1RN, IL36G, IL18, IL36A

Column: mmc3.xlsx-KEGG-IL17_like
Genes (6): IL17B, IL25, IL17D, IL17C, IL17A, IL17F

Column: mmc3.xlsx-KEGG-TGFB_like
Genes (30): BMP15, GDF10, GDF1, BMP4, BMP7, GDF6, MSTN, BMP2, GDF2, BMP5, BMP8B, GDF11, AMH, BMP6, GDF7, TGFB2, INHBB, BMP3, INHBC, GDF15, GDF5, BMP10, INHBA, GDF9, NODAL, GDF3, TGFB3, INHA, INHBE, TGFB1
